Paper: PMC3211015
Source: Rummagene, which extracts columns of genes from supplementary tables. Genes are given as human symbols even where the study used another organism, and not in the table's order.

Column: ijms-12-06871.pdf-0-Unnamed_1
Genes (5): DIO2, MAB21L3, DIO3, UBA7, ACKR2
